Paper: PMC9481908 (part 2 of 2)
Source: Rummagene, which extracts columns of genes from supplementary tables. Genes are given as human symbols even where the study used another organism, and not in the table's order.

Column: mmc4.xlsx-Sheet1-Unnamed_26
Genes (2071): AASDHPPT, ABCE1, ABCF1, ABHD14A, ABHD6, ABL2, ABLIM1, ACAP3, ACIN1, ACOT7, ACSL4, ACSL6, ACTB, ACTL6A, ACTL6B, ACTR1A, ACTR3B, ACVR2A, ACYP1, ACYP2, ADAMTS3, ADCY1, ADGRG1, ADNP, ADNP2, AFAP1, AFDN, AFF3, AFF4, AGAP1, AGAP2, AGO1, AGO2, AGO3, AGPAT4, AHCTF1, AHI1, AIG1, AK1, AKAP13, AKAP17A, AKAP6, AKAP7, AKAP8, AKAP8L, AKR1A1, AKR1C1, AKR1C2, AKT3, ALCAM, AMER2, AMN1, AMOTL1, AMZ2, ANAPC11, ANAPC5, ANGEL2, ANKLE2, ANKRD10, ANKRD11, ANKRD13C, ANKRD28, ANKRD46, ANKRD49, ANKS1B, ANKZF1, ANP32B, ANP32E, ANTXR2, AP1AR, AP1S1, AP1S2, AP2B1, AP2M1, AP2S1, AP3B1, APBA2, APEX1, APLP1, APLP2, APOO, APPL2, ARF3, ARG2, ARGLU1, ARHGAP20, ARHGAP21, ARHGEF2, ARHGEF7, ARID1A, ARID1B, ARID2, ARID4B, ARID5B, ARIH1, ARK2C, ARL2, ARL3, ARL4D, ARL5B, ARL6IP1, ARL6IP5, ARLN, ARMC8, ARPC2, ARPC3, ARPC5, ARRDC3, ASAH1, ASH1L, ASNS, ASPH, ATAD2B, ATAT1, ATF2, ATF4, ATF7IP, ATM, ATOX1, ATP1A3, ATP1B1, ATP1B2, ATP2B1, ATP2B4, ATP5F1B, ATP5F1C, ATP5F1D, ATP5F1E, ATP5IF1, ATP5MC1, ATP5MC3, ATP5ME, ATP5MF, ATP5MG, ATP5MJ, ATP5MK, ATP5PB, ATP5PD, ATP5PF, ATP5PO, ATP6AP2, ATP6V0B, ATP6V0D1, ATP6V0E2, ATP6V1D, ATP6V1F, ATP6V1G2, ATP6V1H, ATP8A1, ATP8A2, ATR, ATXN10, ATXN3, AUTS2, B4GALNT4, BAALC, BACE1, BACH2, BASP1, BAZ1A, BAZ1B, BAZ2A, BBLN, BCL10, BCL11A, BCLAF1, BDNF, BEND6, BEX1, BEX2, BEX3, BEX4, BEX5, BIRC6, BKGD, BLCAP, BLOC1S1, BMERB1, BMS1, BNIP2, BNIP3, BNIP3L, BOC, BOD1L1, BOLA3, BPTF, BRAF, BRAP, BRD1, BRD2, BRD3, BRIX1, BRK1, BRWD1, BRWD3, BTAF1, BTBD7, BTBD8, BTG1, BUB3, BZW1, C12orf76, C18orf32, C1QBP, C1QTNF4, C1orf122, C1orf216, C1orf35, C21orf91, C2CD5, C2orf80, C6orf62, C8orf34, CACYBP, CADM3, CALM1, CALM2, CALM3, CALN1, CALU, CALY, CAMK2B, CAMK2N1, CAMK4, CAMKV, CAND1, CAPZB, CASK, CBFA2T2, CBL, CBLL1, CBLN2, CBX1, CCAR1, CCDC12, CCDC125, CCDC14, CCDC167, CCDC171, CCDC174, CCDC184, CCDC28B, CCDC47, CCDC59, CCDC82, CCDC85B, CCDC88C, CCNB1IP1, CCND2, CCNG2, CCNJ, CCNK, CCNL1, CCNL2, CCNT1, CCNT2, CCP110, CCSER2, CCT4, CCT8, CD200, CD2AP, CD46, CD99L2, CDC27, CDC37, CDC40, CDC42, CDC73, CDH11, CDH12, CDH18, CDH2, CDK12, CDK13, CDK19, CDK5, CDK5RAP2, CDKL2, CDKL5, CDKN1B, CDKN2AIP, CDKN2D, CDON, CEBPG, CEBPZ, CELF1, CELF6, CENPU, CEP104, CEP15, CEP152, CEP162, CEP170, CEP19, CEP20, CEP44, CEP57, CEP85L, CEP95, CERS5, CETN2, CFDP1, CFL1, CGGBP1, CHCHD2, CHCHD6, CHD1, CHD2, CHD3, CHD4, CHD5, CHD6, CHD7, CHD8, CHD9, CHERP, CHGA, CHGB, CHLSN, CHMP1B, CHN2, CHTOP, CIRBP, CISD1, CLASP2, CLCN4, CLIC4, CLK1, CLK4, CLNS1A, CLPX, CLSTN1, CLTB, CMAS, CMC2, CNBP, CNIH2, CNKSR2, CNN3, CNOT1, CNOT2, CNOT6, CNOT7, CNRIP1, CNTRL, COA3, COMMD7, COMTD1, COPA, COPB1, COPS2, COPS9, COTL1, COX14, COX16, COX17, COX4I1, COX5A, COX5B, COX6A1, COX6B1, COX6C, COX7A2, COX7B, COX8A, COXFA4, CPE, CPNE3, CPSF6, CPSF7, CPT1C, CRABP1, CRACD, CREB1, CREB5, CREBBP, CREBRF, CREBZF, CREG2, CRMP1, CRNKL1, CRYZL1, CS, CSDE1, CSGALNACT2, CSKMT, CSNK1A1, CSNK1E, CTBP2, CTDSPL2, CTNNA1, CTNNB1, CTNND1, CTTNBP2, CUL3, CUTA, CWC25, CWF19L2, CXADR, CXXC1, CYCS, CYP51A1, CYSTM1, CYTH1, CYTH2, DAAM1, DACH1, DACH2, DAP3, DBI, DBN1, DCAF13, DCAF16, DCAF8, DCLK1, DCP1A, DCP2, DCTN3, DCTN4, DCUN1D4, DCX, DDAH2, DDHD2, DDX10, DDX17, DDX18, DDX21, DDX23, DDX39A, DDX39B, DDX42, DDX46, DDX5, DDX51, DDX52, DDX6, DEK, DENND5B, DGCR8, DHX15, DHX29, DHX33, DHX38, DHX9, DICER1, DIDO1, DIP2A, DIS3, DISP3, DIXDC1, DKK3, DLGAP2, DMAC1, DMTF1, DNAAF9, DNAJC18, DNAJC2, DNAJC8, DNER, DNM3, DNMT3A, DNTTIP2, DOCK4, DOK6, DOT1L, DPCD, DPM1, DPP6, DPP7, DPP8, DPY19L3, DPYSL2, DPYSL3, DRAP1, DRAXIN, DSTN, DTD1, DUSP23, DUSP4, DUSP6, DUT, DYNC1I1, DYNC1I2, DYNC2I1, DYNLL1, DYNLRB1, DYNLT1, DYNLT2B, DYNLT3, DYRK1A, DYRK2, EDEM3, EDIL3, EDRF1, EED, EEF1A1, EEF1A2, EEF1D, EEF2, EFNB2, EGR1, EGR3, EHMT1, EID1, EIF1AX, EIF2A, EIF2AK1, EIF2AK2, EIF2S1, EIF3A, EIF3B, EIF3D, EIF3E, EIF3F, EIF3H, EIF3L, EIF3M, EIF4A1, EIF4A2, EIF4B, EIF4G2, EIF5, EIPR1, ELF2, ELK4, ELMOD1, ELOB, ELP2, EML1, EML4, EMSY, EMX1, ENAH, ENC1, ENDOG, ENO1, ENO2, ENOX2, ENY2, EP300, EP400, EPB41L1, EPB41L3, EPC1, EPC2, EPHA3, EPHA5, EPHA7, EPHB6, ERCC5, ERCC6L2, ERO1B, ESCO1, ESF1, ESYT2, ETF1, ETV3, EWSR1, EXOSC10, EXOSC9, EZH2, EZR, FABP3, FABP7, FAM117B, FAM162A, FAM177A1, FAM204A, FAM216A, FAM229B, FAM32A, FAM53C, FAM76B, FAM81A, FAR1, FAT3, FAT4, FAU, FBL, FBXO11, FBXO21, FBXO28, FEM1B, FERMT2, FEZ1, FEZ2, FGF12, FGF13, FGFR1OP2, FHL1, FIS1, FKBP1A, FKBP1B, FKBP2, FKBP3, FLNA, FLOT1, FMNL2, FNBP4, FNIP1, FOS, FOXG1, FOXN3, FOXO3, FRMD4B, FRMPD4, FRRS1L, FRYL, FTH1, FTL, FTSJ3, FUBP1, FUNDC1, FUS, FXR1, FXYD6, FXYD7, FZD3, G2E3, G3BP1, GABARAPL2, GABBR1, GABBR2, GABPB2, GABRA3, GABRB3, GAD2, GADD45A, GADD45GIP1, GAL3ST4, GAP43, GAPDH, GAPVD1, GAR1, GAS7, GATAD2B, GET1, GGPS1, GHITM, GJC1, GLCE, GLRA2, GMPS, GNAI1, GNAI3, GNAL, GNAO1, GNAS, GNAZ, GNB1, GNG2, GNG3, GNL3, GOLGA1, GOLGA2, GOLGA4, GOLGA8A, GOLGA8B, GOLGB1, GOLT1B, GOSR1, GOT1, GPATCH11, GPATCH2L, GPATCH8, GPBP1, GPI, GPM6A, GPM6B, GPX4, GRB2, GREM2, GRIA2, GRIA3, GRIPAP1, GRM5, GSE1, GSPT2, GSTA4, GSTM3, GTF2F1, GTF2H1, GTF2H5, GTF2I, GTF3C3, GUCY1B1, GUK1, H1-4, H3-3B, H4C3, HACE1, HACL1, HADHA, HAGH, HAUS2, HAUS6, HBP1, HCFC1R1, HDGF, HDGFL3, HECTD1, HECW1, HELZ, HERC1, HES6, HEXIM1, HIF1A, HINT1, HIPK2, HIVEP1, HK1, HLTF, HMG20B, HMGB1, HMGB3, HMGN1, HMGN2, HMGXB4, HMOX2, HNRNPA0, HNRNPA1, HNRNPA2B1, HNRNPDL, HNRNPF, HNRNPH1, HNRNPH3, HNRNPM, HNRNPU, HNRNPUL1, HPCAL4, HPF1, HPRT1, HPS4, HRAS, HS3ST1, HSBP1, HSD11B1L, HSD17B10, HSF2, HSPA8, HTATSF1, ICE1, IER5, IFRD1, IFT57, IGF1R, IGF2BP3, IGFBP2, IGSF21, ILF2, ILF3, IMPDH2, INA, INAFM1, ING2, ING3, ING5, INO80, INO80D, INSM1, INTS11, INTU, IP6K2, IPO7, IPO9, IQGAP1, IREB2, IRF2BP2, IRS2, IST1, ITCH, ITFG1, ITGB8, ITM2C, IVNS1ABP, JAKMIP1, JARID2, JAZF1, JMJD1C, JMY, JPT1, JUN, JUNB, JUND, KANSL1, KANSL2, KAT6A, KAT6B, KBTBD2, KCNJ3, KCNT2, KDM1A, KDM2A, KDM3B, KDM5A, KDM5B, KDM6B, KDM7A, KHDC4, KHDRBS1, KHDRBS3, KIAA1143, KIAA1586, KIF1A, KIF1B, KIF3B, KIF5B, KIFAP3, KLC1, KLF3, KLF6, KLF7, KLHL13, KLHL14, KLHL24, KLHL28, KMT2A, KMT2C, KMT5B, KPNA5, KPNA6, KPNB1, KRAS, KRR1, LAGE3, LAMB1, LAMTOR1, LAPTM4A, LARS1, LBR, LCOR, LCORL, LDOC1, LEMD3, LHFPL6, LHX2, LIAS, LIMCH1, LIN7B, LMBR1L, LMO3, LMO4, LPAR2, LRCH1, LRIF1, LRP12, LRRC3B, LRRC58, LRRC7, LRRC75A, LRRN3, LSG1, LTBP4, LTN1, LUC7L, LUC7L3, LY6H, LYAR, MACF1, MACO1, MAGED1, MAGEH1, MAGOH, MAP1A, MAP1B, MAP1LC3A, MAP1LC3B, MAP2, MAP2K7, MAP3K2, MAP3K7, MAP4K4, MAP4K5, MAP7D2, MAPRE2, MAPRE3, MAPT, MARCHF1, MARCHF6, MARCHF7, MARCKSL1, MARF1, MARK3, MASP1, MATR3, MBD5, MBIP, MBOAT2, MBTD1, MBTPS2, MCL1, MCM7, MCPH1, MCTS1, MCUB, MDH1, MDH2, MDM2, MDM4, MDN1, MEA1, MED1, MED10, MED13, MED13L, MED17, MED28, MED30, MEGF9, METAP2, METTL14, METTL16, MEX3A, MEX3B, MEX3C, MFHAS1, MGA, MGAT4C, MGLL, MGST3, MIB1, MICAL1, MICOS10, MICOS13, MIDN, MIEN1, MIER1, MIF, MKLN1, MLLT11, MLXIP, MMD, MMGT1, MOB1A, MON2, MORC3, MORF4L1, MORF4L2, MPC1, MPC2, MPHOSPH10, MPHOSPH9, MPZL1, MRAS, MRPL23, MRPL33, MRPL41, MRPL42, MRPL52, MRPS6, MSANTD4, MSH6, MSI2, MSL3, MSRA, MT-CO2, MT-CYB, MT-ND4, MT-ND4L, MT-ND5, MT3, MTCH1, MTCH2, MTDH, MTF2, MTR, MTREX, MTX2, MTX3, MXD4, MYCN, MYEF2, MYL12B, MYL6, MYNN, MYO5A, MYO6, MYO9A, MYSM1, MYT1, N4BP2L2, NAA15, NAA16, NAA25, NAA38, NAB1, NACA, NALF1, NAP1L1, NAP1L2, NAP1L3, NAP1L5, NAPB, NARF, NASP, NBPF1, NCALD, NCAN, NCBP3, NCDN, NCKAP1, NCKAP5, NCOR1, NCOR2, NDFIP1, NDN, NDRG4, NDUFA1, NDUFA11, NDUFA12, NDUFA13, NDUFA3, NDUFA5, NDUFA8, NDUFAB1, NDUFAF2, NDUFAF3, NDUFAF4, NDUFB1, NDUFB11, NDUFB2, NDUFB3, NDUFB4, NDUFB6, NDUFB7, NDUFB8, NDUFB9, NDUFC1, NDUFC2, NDUFS5, NDUFS6, NDUFS7, NDUFV2, NDUFV3, NECAB1, NEDD8, NEFM, NEGR1, NELFCD, NENF, NET1, NF1, NFAT5, NFE2L2, NFIA, NFIB, NFIC, NFIX, NFRKB, NFX1, NGDN, NGRN, NHLRC2, NHP2, NHSL1, NICOL1, NIFK, NIN, NINL, NIPBL, NIPSNAP1, NKAIN2, NKAIN4, NKAPD1, NKTR, NLGN1, NLGN4X, NLRP1, NME1, NOAZFP, NOB1, NOL11, NOL8, NOL9, NOM1, NONO, NOP10, NOP14, NOP53, NOP56, NOP58, NPAS4, NPAT, NPDC1, NPHP3, NPIPB5, NPM1, NPTX1, NPY, NQO2, NR2F1, NR4A1, NRGN, NRP2, NRXN1, NRXN2, NSA2, NSF, NSG1, NSG2, NSMF, NSUN2, NSUN6, NT5C3B, NTM, NTRK3, NTS, NUB1, NUBP2, NUCB2, NUCLEOLIN, NUDT14, NUDT3, NUFIP1, NUFIP2, NUMA1, NUP107, NUP160, NUP54, NUP58, NUP62, NUTF2, NVL, OAT, ODR4, OGA, OLFM1, OPTN, ORC6, OSBP, OSBPL1A, OSER1, OSGEP, OST4, OSTN, OXCT1, OXSR1, PABPC3, PABPC4, PAFAH1B1, PAFAH1B3, PAICS, PAK3, PAK6, PALLD, PANK3, PAPOLA, PAPOLG, PARK7, PARP1, PARP2, PAXBP1, PBRM1, PCBP2, PCDH10, PCDH11X, PCDH8, PCF11, PCID2, PCM1, PCMT1, PCNA, PCNP, PCNT, PCP4, PCSK1N, PDAP1, PDCD11, PDCD4, PDCD6IP, PDE1A, PDE4D, PDE6D, PDE7A, PDGFC, PDHA1, PDIA3, PDP1, PDS5A, PDS5B, PDZD11, PEA15, PEBP1, PEG10, PEG3, PELI1, PELI2, PER2, PET100, PEX1, PEX5L, PFDN1, PFDN2, PFDN4, PFDN5, PFN1, PFN2, PGAM1, PGAP1, PGAP4, PGK1, PGM2L1, PGRMC1, PHB2, PHC2, PHC3, PHF20L1, PHF21A, PHF21B, PHF3, PHIP, PHPT1, PHTF2, PHYHIPL, PIBF1, PIK3C2A, PIK3C3, PIN1, PIN4, PINK1, PJA1, PKD1, PKIA, PKIB, PKIG, PKM, PKN2, PLAA, PLCG1, PLD3, PLPP5, PLPPR4, PLPPR5, PLXDC2, PLXNB2, PNISR, PNMA2, PNMA8A, PNN, PNPLA8, PNRC1, PODXL2, POGLUT1, POGZ, POLR1C, POLR2A, POLR2B, POLR2I, POLR2L, POLR3D, POMP, POU2F1, PPDPF, PPFIA1, PPIA, PPIB, PPIL3, PPM1D, PPM1K, PPP1CC, PPP1R10, PPP1R12A, PPP1R15B, PPP1R7, PPP2R1A, PPP2R2C, PPP4R2, PPP4R3A, PPP4R3B, PPWD1, PRAF2, PRDM8, PRDX2, PRDX4, PRDX5, PRELID3A, PRKAR2B, PRKCE, PRKCSH, PRKCZ, PRKDC, PRKX, PRP4K, PRPF3, PRPF38A, PRPF39, PRPF4, PRPF40A, PRPF6, PRPF8, PRRC1, PRRC2B, PRSS23, PRXL2A, PSMA4, PSMA7, PSMC1, PSMD1, PSMD10, PSMD12, PSMD3, PSMD5, PSMD7, PSMD8, PSME4, PTAR1, PTBP1, PTBP3, PTCD3, PTK2, PTMS, PTOV1, PTPN12, PTPN13, PTPN4, PTPRE, PTPRK, PTPRO, PTPRS, PTPRT, PTPRZ1, PTRH2, PTTG1IP, PUM1, PUM2, PUM3, PURB, PUS7, PWP1, PWWP2A, PYURF, QKI, QSER1, QSOX2, R3HDM1, RAB1A, RAB26, RAB2A, RAB30, RAB33A, RAB3A, RAB3C, RAB3GAP2, RAB6B, RAB7A, RAB9B, RABAC1, RABGGTB, RAC3, RACK1, RAD17, RAD50, RAF1, RAI14, RALB, RANBP2, RANBP6, RAP1GDS1, RAPGEF2, RASA1, RASGEF1B, RASGRF1, RBAK, RBBP4, RBBP5, RBBP6, RBBP7, RBFOX1, RBM15B, RBM17, RBM26, RBM27, RBM28, RBM3, RBM33, RBM39, RBM48, RBM5, RBM6, RBM8A, RCAN1, RCC2, RCOR1, RCOR2, RCOR3, RECQL, REEP1, REEP2, REEP5, REL, RERE, RESF1, RETREG1, REV3L, REX1BD, RFK, RFTN1, RFX3, RFX7, RHEB, RHOB, RHOBTB3, RIC3, RIC8B, RICTOR, RIF1, RIMKLB, RIMS1, RIOK1, RIOK2, RLF, RLIM, RMND5A, RMP64, RNF130, RNF138, RNF149, RNF150, RNF168, RNF182, RNF24, RNF44, RNPC3, RO60, ROBO2, ROCK1, ROCK2, ROMO1, RPAP2, RPF1, RPF2, RPL10A, RPL11, RPL12, RPL13, RPL13A, RPL14, RPL15, RPL18, RPL18A, RPL19, RPL22, RPL22L1, RPL23, RPL24, RPL26, RPL27, RPL27A, RPL28, RPL30, RPL31, RPL32, RPL34, RPL35, RPL35A, RPL36, RPL36A, RPL36AL, RPL37, RPL37A, RPL38, RPL4, RPL5, RPL6, RPL7A, RPL8, RPL9, RPLP0, RPLP2, RPP14, RPRD2, RPRM, RPS10, RPS11, RPS12, RPS13, RPS14, RPS15, RPS15A, RPS16, RPS18, RPS19, RPS2, RPS20, RPS21, RPS23, RPS24, RPS25, RPS27A, RPS3, RPS3A, RPS4X, RPS5, RPS6, RPS6KB1, RPS7, RPS8, RPS9, RPSA, RPUSD3, RPUSD4, RRAGA, RRN3, RRP15, RRP1B, RSBN1, RSF1, RSL1D1, RSPRY1, RSRC2, RSRP1, RTL8C, RTN1, RTN3, RTN4, RUNDC3B, S100A10, SACS, SAFB, SAFB2, SAR1A, SARAF, SART3, SAT1, SAT2, SATB1, SBNO1, SCAI, SCAND1, SCARB2, SCG2, SCG5, SCN2A, SCN3A, SCN3B, SCOC, SEC11C, SEC16A, SEC31A, SEC61G, SEC63, SECISBP2, SELENOH, SELENOW, SEMA3A, SEPTIN3, SEPTIN6, SEPTIN7, SERF2, SERP2, SESN3, SETBP1, SETD5, SETD7, SETDB1, SETX, SEZ6L2, SF1, SF3A3, SF3B1, SF3B2, SFPQ, SFSWAP, SGCB, SGIP1, SH3BGRL, SH3BGRL3, SH3GL3, SH3KBP1, SHISA2, SHISA9, SHPRH, SIAH1, SIKE1, SINHCAF, SIRT1, SKI, SKIC3, SKP1, SLAIN1, SLAIN2, SLC16A2, SLC1A2, SLC22A17, SLC25A11, SLC25A14, SLC25A3, SLC25A36, SLC25A4, SLC2A6, SLC35F5, SLC38A2, SLC39A6, SLC44A1, SLC44A5, SLC4A7, SLC9A6, SLIRP, SLITRK4, SLU7, SMAD4, SMAD5, SMAP1, SMAP2, SMARCA1, SMARCA2, SMARCA5, SMARCC1, SMARCD1, SMARCE1, SMC1A, SMC3, SMC4, SMC5, SMCHD1, SMG1, SMIM11, SMIM14, SMIM18, SMIM29, SMNDC1, SMS, SMU1, SMURF2, SNAP25, SNAP91, SNAPC1, SNAPC3, SNCA, SNCB, SNIP1, SNRNP200, SNRPE, SNRPN, SNX1, SNX10, SNX13, SOBP, SOCS4, SOD1, SON, SORBS2, SOX11, SOX4, SOX5, SP3, SPAG9, SPART, SPATS2, SPEN, SPIN2B, SPOCK1, SPRYD7, SPSB3, SPTAN1, SPTY2D1, SRD5A1, SREK1, SREK1IP1, SRF, SRM, SRP14, SRP54, SRPK2, SRRM1, SRRM2, SRRT, SRSF1, SRSF11, SRSF2, SRSF3, SRSF4, SRSF5, SRSF6, SRSF7, SSBP2, SSR2, SSR4, ST13, ST18, ST3GAL1, ST3GAL5, STAU2, STK4, STMN1, STMN2, STMN3, STMP1, STRBP, STX6, STXBP1, SUB1, SUCLG1, SUGT1, SUMO2, SUN1, SUN2, SUPT20H, SUPT6H, SUZ12, SV2A, SYBU, SYF2, SYNC, SYNCRIP, SYNE2, SYP, SYT1, SYT11, SYT13, SYT4, SYT5, SYT7, TAF1, TAF15, TAF1D, TAF3, TAF7, TARBP1, TARDBP, TASOR, TAX1BP1, TBC1D15, TBC1D32, TBCA, TBCB, TBCC, TBL1XR1, TCEAL1, TCEAL2, TCEAL3, TCEAL4, TCEAL5, TCEAL6, TCEAL7, TCEAL8, TCEAL9, TCERG1, TCF3, TCF4, TCP1, TDG, TDP2, TENM4, TERF2IP, TET1, TET3, TFDP2, TGFBR1, TGS1, THOC1, THOC7, THRA, THRAP3, THUMPD1, THUMPD2, THY1, TIA1, TIAL1, TIMM17B, TIMM8B, TIMP2, TLE1, TLE3, TLE4, TLN2, TM2D3, TM9SF3, TMA7, TMEM106B, TMEM132A, TMEM14A, TMEM160, TMEM183A, TMEM245, TMEM259, TMEM33, TMEM35A, TMEM43, TMEM50A, TMEM59, TMEM59L, TMEM87A, TMF1, TMOD2, TMPO, TMSB10, TMSB15B, TMSB4X, TMX3, TMX4, TNKS, TNPO1, TNR, TNRC18, TNRC6A, TNRC6B, TOB2, TOMM20, TOP2B, TOPBP1, TOR1AIP1, TOR1AIP2, TPI1, TPM1, TPM3, TPP2, TPR, TPT1, TRA2A, TRA2B, TRAF4, TRAPPC1, TRAPPC2, TRAPPC2L, TRIM13, TRIM23, TRIM28, TRIM33, TRIM4, TRIO, TRIP12, TRIT1, TRMT10B, TRMT10C, TRMT6, TRMT9B, TRPM7, TSC1, TSC22D1, TSC22D3, TSFM, TSLIG2, TSLIG3B, TSPAN13, TSPAN18, TSPAN2, TSPAN5, TSPAN7, TSPYL4, TSR1, TSTD1, TTC14, TTC17, TTC21B, TTC9B, TTF1, TTR, TUBA1A, TUBA1B, TUBA1C, TUBB, TUBB2A, TUBB3, TUBB4A, TUBB4B, TUG1, TUSC3, TUT4, TXLNG, TXN, TXNDC17, TXNL1, U2AF1, U2SURP, UBA52, UBA6, UBALD2, UBC, UBE2D3, UBE2E2, UBE2G1, UBE2G2, UBE2I, UBE2N, UBE2V2, UBE4A, UBL5, UBN1, UBN2, UBQLN2, UBR3, UBR5, UBXN1, UBXN7, UCHL1, UFL1, UHMK1, UIMC1, ULK1, UPF2, UQCC2, UQCC6, UQCR10, UQCR11, UQCRFS1, UQCRQ, UROS, USF3, USP1, USP11, USP27X, USP3, USP47, USP49, USP7, USPL1, UTP18, UTP23, UTP3, UTP6, VAMP2, VASH2, VAT1, VCAN, VCL, VCPIP1, VDAC1, VEZF1, VEZT, VGF, VIRMA, VPS13A, VPS29, VPS4B, VRK1, VSNL1, VTI1B, WAC, WAPL, WASHC3, WDFY2, WDR20, WDR26, WDR33, WDR36, WDR43, WDR44, WDR75, WDR83OS, WNK1, WRN, WSB1, WTAP, XIAP, XKR4, XPO1, XRCC5, XRN1, XRN2, XRRA1, YBX1, YEATS2, YIPF4, YLPM1, YME1L1, YOD1, YTHDC1, YTHDF2, YTHDF3, YWHAB, YWHAE, YWHAG, YWHAH, YWHAQ, YWHAZ, YY1, ZBED5, ZBTB1, ZBTB10, ZBTB11, ZBTB18, ZBTB35, ZBTB37, ZBTB43, ZBTB44, ZC2HC1A, ZC3H11A, ZC3H14, ZC3H7A, ZC3H8, ZCCHC12, ZCCHC17, ZCCHC18, ZDHHC9, ZEB1, ZFAND5, ZFC3H1, ZFP30, ZFPM2, ZFTA, ZFX, ZKSCAN1, ZMYM2, ZMYM4, ZMYM6, ZNF106, ZNF117, ZNF12, ZNF121, ZNF138, ZNF146, ZNF148, ZNF160, ZNF195, ZNF197, ZNF207, ZNF22, ZNF24, ZNF253, ZNF260, ZNF280D, ZNF281, ZNF286A, ZNF292, ZNF3, ZNF300, ZNF302, ZNF326, ZNF354C, ZNF37A, ZNF385D, ZNF397, ZNF428, ZNF430, ZNF439, ZNF451, ZNF454, ZNF462, ZNF471, ZNF506, ZNF519, ZNF532, ZNF566, ZNF568, ZNF609, ZNF638, ZNF644, ZNF654, ZNF664, ZNF667, ZNF669, ZNF675, ZNF677, ZNF680, ZNF682, ZNF704, ZNF706, ZNF711, ZNF713, ZNF714, ZNF721, ZNF736, ZNF75A, ZNF766, ZNF791, ZNF793, ZNF804A, ZNF829, ZNF83, ZNF830, ZNF880, ZNF91, ZNF92, ZNHIT1, ZNHIT6, ZRANB1, ZSCAN30, ZSWIM6, ZZZ3

Column: mmc4.xlsx-Sheet1-Unnamed_32
Genes (235): ABCA1, ACAT2, ADGRG1, ADGRL3, ALDH9A1, ANK3, ANKRD36, ANKRD36C, ANP32E, APOE, APP, ATP5MC3, ATRAID, B2M, BBOX1, BDP1, BEX1, BEX2, BEX3, BEX4, BHLHE22, BPTF, C1orf122, CA2, CALB1, CCDC88A, CDCA7L, CHCHD10, CHD1, CNBP, CNTNAP2, COX7C, COX8A, CREM, CRH, CST5, CSTB, CUTA, CXCL14, CYP51A1, CYSTM1, DARS1, DBI, DCLK2, DDIT3, DHCR24, DHCR7, DIPK1C, DLK1, DLX1, DPYSL2, EDNRB, EEF2, EIF1, ELOVL6, ERG28, ERH, FADS1, FADS2, FAM184B, FASN, FAU, FBXO32, FDFT1, FDPS, FGFBP3, FIBIN, FTH1, FTL, GABBR2, GEM, GFAP, GNG5, GNPDA1, GOLGA8A, GPX1, GPX4, GSN, GSTP1, H1-4, H3-3B, HAP1, HAPLN1, HAT1, HINT1, HLA-A, HLA-B, HMGCR, HMGCS1, HOPX, HSD17B7, HSPA9, HSPB1, HSPB8, HSPD1, HSPE1, HTATSF1, ID4, IDH1, IDI1, IFIH1, IFITM3, INPP1, INSIG1, JUNB, KIF5C, LAMTOR5, LDHB, LDLR, LGALS3, LMO2, LMO3, LSS, LUZP2, MAGED1, MAP1B, MARCKS, MASP1, MATN2, MCTP1, MGLL, MGST1, MGST3, MMAB, MOXD1, MRFAP1, MSMO1, MT-ND4L, MT-ND5, MVD, NACA, NCAN, NCKAP5, NELL2, NKTR, NR2F1, NR2F2, NR4A1, NR4A2, NTS, OST4, PCBD1, PCBP1, PCDH17, PCDH7, PDE10A, PFDN5, PFKFB3, PFN1, PGRMC2, PLAAT3, PLEKHA5, PLP1, PMP2, POLR2L, POMP, PSMD10, PTN, PTPRD, RAB31, RDH11, RFTN1, RGS16, RPL15, RPL18, RPL19, RPL26, RPL27, RPL27A, RPL30, RPL31, RPL35, RPL35A, RPL38, RPL8, RPLP1, RPS10, RPS12, RPS13, RPS16, RPS20, RPS27A, RPS27L, RPS4X, RPS5, RPS9, RSPO2, RSPO3, S100A6, S100B, SAT1, SC5D, SCD, SCG2, SDC2, SDC3, SELENOP, SEMA6A, SLC25A5, SLC6A11, SLCO1C1, SMARCA1, SMOC1, SMS, SOD1, SPTSSA, SQLE, SQSTM1, SREBF2, SRI, STAG2, STARD4, TCEAL5, TCEAL7, TCEAL8, TCEAL9, TCIM, TET1, TIMP4, TM7SF2, TMEM97, TOMM7, TPT1, TRH, TRMT112, TSPAN7, TXN, UBA52, UQCRB, UQCRH, UQCRQ, VAT1L, WLS, WSB1, ZHX1

Column: mmc4.xlsx-Sheet1-Unnamed_38
Genes (1433): AAK1, AAMDC, AARS1, AATF, ABCA1, ABCA3, ABCA8, ABCD2, ABCE1, ABCF2, ABI2, ABLIM1, ABR, ABRAXAS2, ACAT2, ACBD3, ACLY, ACSL3, ACSL6, ACTB, ACTG1, ACTR3, ADAM17, ADCY1, ADCY2, ADD2, ADGRB3, ADGRG1, ADGRL1, ADGRL3, ADNP, ADNP2, AFDN, AFF2, AGAP1, AGFG1, AGPAT4, AGRN, AGTPBP1, AHCTF1, AHNAK, AHSA1, AKAP11, AKAP8L, AKIRIN1, AKT3, ALCAM, ALDH7A1, ALDH9A1, ALDOC, ALG13, ALKBH5, AMMECR1, ANK3, ANKMY2, ANKRD11, ANKRD12, ANKRD28, ANKRD50, ANP32A, AP1AR, AP1S2, AP2B1, AP3D1, APBA2, APBB1, APCDD1, APLP1, APMAP, APOO, APOOL, ARFGEF1, ARFGEF3, ARHGAP11A, ARHGAP21, ARHGEF3, ARHGEF6, ARHGEF7, ARHGEF9, ARID1A, ARID1B, ARIH1, ARL10, ARL4A, ARL8A, ARMC9, ARX, ASNS, ASTN2, ATCAY, ATF2, ATF4, ATF5, ATG101, ATG12, ATG4B, ATM, ATP13A3, ATP1B1, ATP2A2, ATP2B1, ATP5MF, ATP6AP2, ATP6V0A1, ATP6V1A, ATP9A, ATR, ATRN, ATRX, ATXN2L, AUTS2, AVL9, AZI2, B3GAT1, B3GLCT, B4GALNT4, BACH2, BAG5, BAIAP2, BASP1, BAZ2A, BBC3, BCAS2, BCAT1, BCL11A, BCL2L13, BCL7A, BEX2, BEX3, BEX4, BIRC6, BIVM, BLOC1S1, BLOC1S2, BLOC1S6, BLTP1, BLTP2, BLZF1, BMP7, BMPR2, BOD1L1, BPNT2, BPTF, BRAF, BRD1, BRD10, BRD2, BRD3, BRD4, BRINP1, BTF3, BTG2, BUB1B, BUD31, C14orf132, C19orf53, C1orf52, C2CD5, C2orf69, C5orf24, C6orf62, C6orf89, CA9, CAB39, CABIN1, CACNA1E, CACNB4, CACNG8, CADM3, CALB1, CAMK1D, CAMK2B, CAMLG, CAMSAP1, CAMSAP2, CAND1, CARS1, CCDC102B, CCDC136, CCDC146, CCDC148, CCDC171, CCDC30, CCDC81, CCDC88A, CCNT1, CCNT2, CCNYL1, CCT5, CD44, CD46, CD99L2, CDC123, CDC27, CDC42BPB, CDK13, CDK19, CDK2AP1, CDK4, CDK5R1, CDKL3, CDKN2AIP, CDKN2D, CEBPB, CEBPG, CEBPZ, CELF1, CELF2, CELF4, CELF5, CEP135, CEP170, CEP250, CEP290, CEP44, CEP78, CEP89, CFAP44, CFL2, CGGBP1, CHCHD2, CHCHD5, CHD1, CHIC2, CHM, CHML, CHRDL1, CHST7, CKAP5, CLASP1, CLASP2, CLCN4, CLEC11A, CLIC4, CLIP1, CLN8, CLPTM1L, CLSTN3, CLTC, CMIP, CMTM3, CNGA3, CNN2, CNTN1, CNTN3, CNTNAP2, CNTRL, COG1, COG5, COIL, COL16A1, COL21A1, COL22A1, COL5A1, COMMD1, COMMD7, COPA, CORO1C, CPLANE1, CPSF6, CPT1C, CRACD, CREB1, CREM, CRIM1, CRIP2, CRK, CRMP1, CROT, CRY1, CRYAB, CRYM, CRYZ, CRYZL1, CSDE1, CSGALNACT1, CSNK1E, CSNK1G1, CSRNP3, CTBP1, CTNNA2, CTNND2, CTTNBP2, CUEDC2, CUL3, CUL4A, CWC25, CXADR, CXCL14, CYB5B, CYFIP2, CYLD, CYP26B1, CYP2R1, CYP46A1, CYRIA, DAB1, DBT, DCAF10, DCAF6, DCAF7, DCP2, DCTN4, DDAH2, DDB1, DDIT4, DDOST, DDR2, DDX20, DDX21, DDX23, DDX24, DDX39A, DDX3X, DDX42, DDX55, DECR1, DGKI, DHCR24, DHCR7, DHRS4, DICER1, DIP2C, DIS3, DLX1, DLX2, DMAC1, DMRT3, DMXL1, DMXL2, DNAAF9, DNAH6, DNAH7, DNAJB14, DNAJB2, DNAJB5, DNAJC10, DNAJC13, DNAJC27, DNAJC5, DNAL1, DNM1, DNM3, DNMT3A, DOCK3, DOCK4, DOK6, DPM3, DPP7, DPYSL2, DPYSL3, DPYSL5, DRAXIN, DRC9, DTX4, DYNC1H1, DYNC1I1, DYRK1A, DYRK2, DZIP1, EBF1, EBP, EBPL, EDEM3, EDIL3, EDRF1, EFEMP2, EFNB1, EGLN1, EGR1, EIF2S3, EIF3B, EIF3J, EIF4E, EIF4G3, EIF5, ELAVL1, ELAVL3, ELK3, ELK4, ELMOD1, ELN, ELOVL2, ELOVL6, EMC1, EMP1, EMX1, ENO2, ENTPD4, EP300, EPB41L1, EPB41L3, EPHA5, EPN2, EPRS1, EPS15, ERBB4, ERC1, ERC2, ERG28, ERLIN1, ERO1A, ESD, ESYT2, ETF1, ETFB, ETFRF1, ETNK1, ETV3, EXOC1, EXOC5, FAABTP, FABP5, FADS1, FADS2, FAM168B, FAM169A, FAM171B, FAM177A1, FAM181B, FAM193A, FAR1, FARP1, FARSB, FASN, FAT4, FBXL2, FBXO11, FBXO32, FBXO42, FBXO45, FBXW2, FCHSD2, FDFT1, FDPS, FDX1, FEM1B, FGF11, FGFBP3, FHL1, FILIP1, FIS1, FMN2, FNBP1L, FOS, FOXK2, FOXO3, FRA10AC1, FRRS1L, FRS2, FSCN1, FSD1L, FUNDC1, FYN, G3BP2, GABBR2, GABRA2, GABRB2, GABRG2, GADD45B, GAN, GAP43, GAPVD1, GAREM1, GAS7, GCLC, GDI1, GEMIN8, GFAP, GFPT1, GGH, GJB2, GJC1, GLOD4, GLRX, GLRX5, GLS, GLUD1, GNAI2, GNAI3, GNAO1, GNAQ, GNAZ, GNB1, GNB4, GNB5, GNG2, GNG5, GNL1, GNPDA1, GNPTAB, GOLGA2, GOLGA3, GOLGA4, GOLGA5, GOLT1B, GPATCH2L, GPATCH8, GPC1, GPI, GPM6B, GPN2, GPR158, GPRASP3, GPSM2, GRIA4, GSK3B, GSN, GSTO1, GSTP1, GSX2, GTF3C1, GUCY1A1, GUCY1B1, HAT1, HBD, HBS1L, HDAC9, HECTD4, HERC1, HES1, HEY2, HGS, HIF1A, HIGD2A, HINT3, HIVEP1, HIVEP2, HK1, HLTF, HMG20A, HMGCLL1, HMGCR, HMGCS1, HNMT, HNRNPH3, HNRNPUL1, HPCAL4, HPS4, HS6ST2, HSD17B10, HSD17B14, HSD17B7, HSDL1, HSP90AA1, HSPA4L, HYCC2, IARS1, IDH1, IDI1, IDS, IFIT1, IFRD1, IGF1R, IGF2BP2, IGSF11, IGSF3, ILK, INA, INO80, INPP5F, INSIG1, INSR, INTS11, IPO7, IPO9, IQSEC1, IREB2, IRF2, IRF2BPL, IRGQ, IRS2, IRX2, ITFG1, ITGA7, ITGAV, ITGB1, ITGB1BP1, ITM2C, ITSN1, IWS1, JARID2, JMJD6, JPH4, JUNB, KAT6A, KATNAL1, KAZN, KBTBD11, KCND2, KCNK10, KCNMA1, KCTD7, KDM2A, KDM4A, KDM4B, KDM5A, KDM5B, KHDRBS3, KHSRP, KIAA0319L, KIDINS220, KIF1A, KIF1B, KIF3A, KIF3C, KIF5A, KIF5B, KIFC2, KLC1, KLF7, KLHDC10, KLHL14, KLHL15, KLHL23, KLHL24, KLHL28, KLHL36, KLHL42, KLHL9, KMT2A, KMT2C, KPNA3, KPNA4, KPNA5, KPNA6, KPNB1, L1CAM, LAMP5, LAMTOR1, LAMTOR4, LARP1, LBH, LCOR, LDLR, LDOC1, LGALS1, LIG4, LIN7A, LIN7C, LINGO1, LIX1, LMLN, LMNA, LONP1, LONRF2, LPAR1, LPAR4, LRIF1, LRP12, LRRC17, LRRC23, LRRC37B, LRRC59, LRRC7, LRRIQ1, LRRN2, LRRTM4, LSG1, LSS, LTA4H, LTN1, LTO1, LUZP2, LYRM2, MACROD2, MAGED1, MANBA, MAP1B, MAP3K2, MAP3K5, MAP3K7, MAP6, MAP9, MAPK1, MAPK10, MAPK6, MAPK9, MAPRE2, MAPRE3, MAPT, MARF1, MARK2, MARK3, MASP1, MAT2B, MAZ, MDN1, MECP2, MED10, MED13, MED13L, MEGF8, MEGF9, METAP1, MEX3A, MFN2, MGST1, MIB1, MICU3, MID1IP1, MIMS2, MINDY2, MKRN1, MLLT3, MMAB, MMP28, MMUT, MOB1B, MON2, MORF4L2, MORN4, MOSPD1, MOXD1, MPC1, MPHOSPH10, MPHOSPH6, MPRIP, MPZL1, MRE11, MRPL23, MRPL27, MRPL52, MRPL57, MSL1, MSL2, MSL3, MSMO1, MSRA, MSX1, MT-CO1, MT-CO2, MT-CO3, MT-CYB, MT-ND4L, MT1E, MT1F, MT2A, MT3, MTCL2, MTCL3, MTHFD2, MTMR3, MTMR4, MTMR6, MTMR9, MTREX, MUC20, MVD, MVK, MYCBP2, MYO9A, NAA10, NAA15, NALF1, NAPB, NAPG, NARF, NARS1, NAV1, NAV2, NAXE, NBEA, NCAM1, NCAN, NCDN, NCKAP1, NCKAP5, NCOA6, NCOA7, NCOR1, NCS1, NDP, NDUFA10, NDUFA11, NDUFA7, NDUFAF8, NDUFB11, NDUFC2, NEBL, NECAP1, NEGR1, NELL1, NELL2, NEO1, NEUROD2, NEUROD6, NEXMIF, NFASC, NFAT5, NFIB, NFIL3, NFX1, NFXL1, NHLRC3, NIBAN1, NIPSNAP2, NKAIN3, NKAIN4, NLN, NME3, NMNAT2, NOL11, NOLC1, NOP56, NOP58, NPTN, NR4A1, NRBP2, NRCAM, NRG3, NRN1, NRP2, NRXN2, NSD2, NSD3, NSG1, NSMF, NT5C2, NTNG1, NTRK3, NUDT21, NUDT3, NUMB, NUP107, NUP42, NUP50, NUP58, NUTF2, NWD1, OCIAD1, OFD1, OGA, OGFOD1, OLFM1, OPA1, OPCML, OPTN, OSBP, OSBPL9, OST4, OXA1L, OXSR1, PABPC4, PACS2, PAFAH1B1, PAFAH1B2, PAK5, PALM2AKAP2, PALS1, PANK3, PAPOLA, PAQR3, PARN, PARP2, PARP9, PARVA, PBRM1, PCBD1, PCDHB2, PCDHGB7, PCLO, PCM1, PCMT1, PCNX1, PCNX2, PCSK5, PCSK7, PCYOX1, PCYT1B, PDE12, PDE1A, PDGFA, PDGFD, PDIK1L, PDK1, PDS5A, PDZD4, PDZD8, PEX5, PFDN2, PFKP, PGLS, PGM2L1, PGRMC1, PHACTR3, PHC3, PHF2, PHF21A, PHIP, PHYHIPL, PICALM, PIK3CA, PIKFYVE, PIP4K2B, PIP4P1, PITHD1, PKD1, PKP4, PLAG1, PLEKHA5, PLEKHB2, PLPP3, PLXDC2, PLXNA2, PLXNB2, PMF1, PNKD, PNMA2, PNPLA3, PNPLA8, POFUT4, POGK, POLB, POLD3, POLG2, POLR2A, POLR2B, POLR2F, POLR2J, POLR3A, POMT1, POU3F2, PPDPF, PPFIA4, PPIB, PPIL3, PPM1A, PPM1B, PPM1L, PPME1, PPP1R12B, PPP1R15B, PPP1R1B, PPP3CA, PPP3CB, PPP3R1, PPP4R3B, PRDM2, PRDX2, PRDX4, PRKAA2, PRKAB2, PRKACB, PRKAR1A, PRKAR2A, PRKAR2B, PRKCE, PRKCI, PRKG1, PRMT2, PRODH, PRPF38A, PRPF8, PRPS1, PRPS2, PRR14L, PRRC2A, PRRC2B, PRRT2, PRRX1, PRUNE2, PSMD10, PSMD13, PSMD3, PSMD5, PSME4, PTBP1, PTEN, PTGR1, PTH2R, PTP4A2, PTPRD, PTPRF, PTPRO, PUM1, PUM2, PYGB, PYGO1, QTMAN, R3HDM1, R3HDM2, RAB1A, RAB22A, RAB2A, RAB30, RAB31, RAB33B, RAB3B, RAB5A, RAB6A, RAB9A, RABGAP1, RAC3, RAD23A, RAD23B, RAE1, RAF1, RALGAPB, RANBP2, RAPH1, RARS2, RASSF2, RBAK, RBBP7, RBM20, RBM27, RBM33, RBM48, RBM6, RBMX2, RBSN, RCHY1, RCOR3, RDH11, RECQL, REEP1, RERE, RETREG2, REV3L, RFK, RFTN1, RFX3, RFX7, RGMB, RGS7, RHOU, RIC8B, RIOK1, RIOK3, RMND5A, RNF11, RNF157, RNF182, RNF24, RNF32, RNFT2, RNMT, RO60, ROMO1, RORA, RPL10, RPL13A, RPL17, RPL23A, RPL3, RPL34, RPL41, RPL6, RPLP1, RPN2, RPRD1A, RPS15, RPS25, RPS27, RPS28, RPS3A, RPS4X, RPS6KB1, RPS7, RRAGC, RRN3, RSPH3, RSPO2, RSPO3, RTL8B, RTL8C, RTN4, RUFY3, RUSC1, S100A10, S100A13, S100B, SAP130, SAR1A, SAT1, SBK1, SBNO1, SC5D, SCAI, SCAMP1, SCAND1, SCD, SCFD1, SCG3, SCN2A, SCN3B, SCN4B, SDC3, SDHC, SEC14L1, SEC16A, SEC24B, SEC24C, SEC31A, SEC61A2, SELENBP1, SELENOH, SELENOI, SELENOM, SELENOP, SEMA6A, SEPTIN3, SERF2, SERINC1, SERINC3, SERPINI1, SESN2, SESTD1, SETD3, SETD5, SF3B2, SFRP1, SFXN1, SH3BGRL, SH3BP5, SHMT2, SIK3, SIKE1, SKI, SLAIN2, SLC16A2, SLC1A3, SLC23A2, SLC25A36, SLC25A48, SLC25A6, SLC31A1, SLC35E1, SLC36A4, SLC38A1, SLC38A2, SLC39A6, SLC40A1, SLC4A7, SLCO1C1, SLU7, SMAD2, SMAD4, SMAP1, SMAP2, SMARCA1, SMARCA4, SMC2, SMC5, SMG1, SMG7, SMS, SNAP25, SNAP91, SNAPC3, SNAPIN, SNCA, SNCAIP, SNRNP200, SNRPG, SNURF, SNX17, SOBP, SORBS2, SORCS2, SOX12, SOX2, SOX21, SOX9, SP1, SPIN2B, SPINT2, SPOP, SPPL3, SPRYD7, SPTAN1, SPTBN1, SQLE, SREBF2, SRP14, SRP68, SS18L1, SSBP2, SSBP3, ST3GAL1, ST6GAL2, ST6GALNAC5, ST8SIA1, STAG2, STARD4, STAT3, STC2, STK4, STMN2, STMN3, STRBP, STT3B, STX7, STXBP1, SUGT1, SUMO2, SUMO3, SUPT16H, SUPT5H, SUPT6H, SV2A, SVIP, SYT13, SYT4, TAF1, TAF1D, TAGLN2, TANC2, TAOK1, TARBP1, TARS1, TAX1BP1, TBC1D12, TBC1D14, TBC1D24, TBC1D32, TCEAL1, TCEAL3, TCEAL4, TCEAL7, TCEAL8, TCEAL9, TCERG1, TCF7L1, TCIM, TCP1, TENM4, TENT4B, TERF2, TET3, TGIF1, THRAP3, THY1, TIMM10B, TIMM17A, TIMM17B, TIMM44, TIPRL, TLE5, TMA7, TMCC1, TMED2, TMED9, TMEM106B, TMEM132A, TMEM158, TMEM181, TMEM192, TMEM230, TMEM245, TMEM256, TMEM259, TMEM35A, TMEM43, TMEM59, TMEM59L, TMEM97, TMEM98, TMOD3, TMSB15B, TMSB4X, TMX3, TNIK, TNKS, TNPO1, TNPO2, TNRC6C, TOMM70, TOP2B, TOPBP1, TP53I3, TPBG, TPD52, TPM3, TRAPPC2L, TRIB3, TRIM23, TRIM28, TRIM36, TRIM4, TRIM47, TRIQK, TRNAU1AP, TRNT1, TSC1, TSHZ2, TSN, TSPAN13, TSPAN6, TSPYL1, TSPYL2, TSPYL4, TSTD1, TTBK2, TTC17, TTC28, TTC3, TTF1, TTLL3, TTLL7, TTYH3, TUG1, TULP4, TXNL1, U2SURP, UBA5, UBA6, UBE2G2, UBE2K, UBN1, UBQLN2, UBR1, UBR3, UBR4, UBXN7, UFM1, UGCG, ULK2, UQCRB, USP22, USP25, USP33, USP34, USP42, USP48, USP49, USP7, UTP23, UTP6, VAPB, VASH2, VDAC3, VLDLR, VMA22, VPS53, VTA1, WAC, WASF1, WDR17, WDR26, WDR3, WDR45B, WDR82, WDR83OS, WDR89, WLS, WNK3, WNT7B, WSB2, WTAP, WWC1, WWC3, XIAP, XKR4, XPNPEP3, XPO6, XPO7, XPOT, XPR1, XRRA1, YARS1, YEATS2, YIPF4, YIPF5, YTHDF1, YWHAG, YWHAH, ZBBX, ZBED1, ZBTB10, ZBTB11, ZBTB18, ZBTB20, ZBTB37, ZBTB41, ZBTB44, ZBTB8A, ZC3H15, ZCCHC7, ZFAND2A, ZFC3H1, ZFPM2, ZFTA, ZIC2, ZIC5, ZMIZ1, ZMPSTE24, ZMYM2, ZMYM6, ZNF100, ZNF12, ZNF138, ZNF148, ZNF160, ZNF197, ZNF25, ZNF274, ZNF280D, ZNF33A, ZNF382, ZNF439, ZNF462, ZNF470, ZNF493, ZNF503, ZNF506, ZNF532, ZNF558, ZNF566, ZNF568, ZNF569, ZNF622, ZNF638, ZNF654, ZNF667, ZNF680, ZNF736, ZNF766, ZNF770, ZNF773, ZNF783, ZNF793, ZNF829, ZNF880, ZNF883, ZNF91, ZNRF1, ZNRF3, ZRANB1, ZSCAN18, ZSWIM6, ZYG11B

Column: mmc4.xlsx-Sheet1-Unnamed_44
Genes (215): ABCA1, ACAT2, ADAMTS1, ADGRV1, ALDOC, ANKRD36, ANKRD36C, ANXA5, AP1S2, APOE, ARHGEF6, ASH1L, ATP1B1, B2M, BEX2, BEX3, BEX4, BRD2, C1orf122, CA12, CA2, CCN1, CCNL2, CD59, CDKN1A, CEBPD, CHCHD2, CHD1, CKB, CNR1, CNTNAP2, COL11A1, COX6C, COX7C, COX8A, CPE, CREM, CRH, CST5, CTSD, CXCL14, DACH1, DCT, DIPK2A, DLK1, DLX1, DPPA4, EFEMP1, ENKUR, FABP7, FADS2, FDFT1, FDPS, FEZ1, FN1, FNBP1L, FSTL1, FTH1, FTL, FYB2, GAD1, GFAP, GLUL, GNG11, GOLGA8A, GPM6B, GPX1, GPX4, GSTP1, H1-0, HAP1, HAPLN1, HBD, HEXIM1, HLA-B, HMGCR, HMGCS1, HOPX, HSPA9, HSPB1, HTATSF1, HTRA1, IDI1, IFIT2, IFIT3, IFITM3, IGFBP2, INSIG1, INTU, KAT2B, KDM5B, KIF5C, KLF6, LAMP1, LAMP2, LDHA, LDLR, LIMA1, LMO2, LMO3, LPL, LUC7L3, LUZP2, MAFF, MAGED1, MAP1A, MASP1, MGLL, MLC1, MOXD1, MSMO1, MT1E, MT2A, MT3, MTF2, NAP1L3, NASP, NCAN, NDRG4, NDUFAF8, NDUFB11, NFIA, NKTR, NPC2, NQO1, NTS, NUPR1, ODF2L, OLIG1, OST4, PAXBP1, PCDHGA10, PCDHGA3, PDE10A, PHPT1, PHYHIPL, PI15, PKN2, PLAAT3, PLEKHA5, PMP2, PNISR, PNRC1, POLR2L, PPDPF, PRPF38B, PRRC2C, PRRX1, PRSS23, PRSS35, PSMD10, PTGDS, QKI, RAB31, RBBP6, RBM25, RBM5, RFTN1, RNPC3, RPS27L, RPS28, RPS4X, RRAGD, RSPO2, RSPO3, RSRP1, S100A10, S100A13, S100A6, SAT1, SCG2, SEC11C, SELENOP, SERTAD1, SFPQ, SLC1A3, SLC25A5, SLC4A4, SLCO1C1, SLIT2, SMC5, SMS, SNX3, SPOCK2, SPRY2, SQLE, SQSTM1, SRI, SRSF11, STAG2, STMN1, SYNM, TAGLN2, TCEAL3, TCEAL4, TCEAL5, TCEAL7, TCEAL8, TCEAL9, TCF4, TCIM, TIMP2, TMEM255A, TMSB4X, TMT1A, TRIB2, TRIM9, TSPAN6, TUT4, UQCRQ, VAT1L, VCAN, WLS, WSB1, ZMAT3
